Paper: PMC10115469
Source: Rummagene, which extracts columns of genes from supplementary tables. Genes are given as human symbols even where the study used another organism, and not in the table's order.

Column: btad182.nxml--Gene
Caption: by our proposed method TWT. P-values of these 12 genes can be found in **Table 2**  P-value of genes that are only detect to have the associations by TWT under the significant level of 3.85×10−6(≈0.05/12 984)LINC01226GNG12CAPZA1SRP72AQPEPCPEB4EGFRKAT6ADPYSEML5NIPA2PPP5C
Genes (11): KAT6A CPEB4 PPP5C LVRN CAPZA1 GNG12 DPYS NIPA2 EML5 EGFR SRP72
